Paper: PMC6289706
Source: Rummagene, which extracts columns of genes from supplementary tables. Genes are given as human symbols even where the study used another organism, and not in the table's order.

Column: v1.xml-Table_1-Media_Additive_Effects
Genes (5): SLC17A6, TUBB3, TH, CHAT, GAD2
